Paper: PMC11000307
Source: Rummagene, which extracts columns of genes from supplementary tables. Genes are given as human symbols even where the study used another organism, and not in the table's order.

Column: 40104_2024_1014_MOESM1_ESM.docx-0-Gene
Genes (36): UQCRB ATF6 ATP5PD FASN CPT2 NQO1 SDHA OPA1 SLC27A4 NDUFS2 PDHA1 NR1H4 EIF2AK3 PCK2 ABCB11 SLC10A2 PKLR CYP7A1 PC CD36 IDH3A SLC2A3 CPT1A DDIT3 TP53 CYP27A1 BCL2 HSPA5 HMOX1 CS SLC25A1 SLC5A1 SLC27A1 SLC2A1 SLC2A2 NDUFV2
